Paper: PMC6192342
Source: Rummagene, which extracts columns of genes from supplementary tables. Genes are given as human symbols even where the study used another organism, and not in the table's order.

Column: 12859_2018_2410_MOESM1_ESM.xlsx-Sheet1-gene
Caption: cancer, we set BRCA score = 0.4 as the threshold in the BMMN. The **1**  The 1078 significantly changed miRNA-mRNA interactions. (XLSX 29 kb)
Genes (721): A2M, ABCA5, ABCB5, ABLIM1, ACAD8, ACADL, ACER2, ACSBG1, ACVR2A, ADAM33, ADAMTS5, ADCY5, ADCYAP1R1, ADD3, ADGRG6, ADGRL2, ADH1B, ADH5, AGTPBP1, AKAP13, AKT3, ALDH1A2, ALDH1A3, ALDH3A1, ALG3, AMMECR1, AMOTL1, AMOTL2, ANGPTL2, ANGPTL7, ANKRD27, ANKRD29, ANKRD46, ANP32E, ANXA1, AP1S1, AP2B1, APH1A, ARF1, ARF5, ARFGEF1, ARHGAP29, ARHGAP6, ARID5B, ARMC8, ART4, ASB1, ASPA, ASPNAT, ATP10D, ATP1A2, ATP6AP1, ATP6V1G1, ATXN1L, ATXN7L3, AURKA, B3GNT5, BACH2, BCCIP, BCL2, BCL2L1, BCL2L2, BDH2, BDNF, BHLHE41, BIRC5, BLTP2, BMERB1, BMPR1A, BOC, BPNT1, BRD7, BRI3BP, BTBD3, BUB1, C1GALT1, CACHD1, CALD1, CASC3, CBFA2T3, CBX3, CBX4, CBX6, CCDC152, CCN4, CCNA2, CCNB1, CCNB2, CCND2, CCNE2, CCNF, CCNG1, CCT5, CD300LG, CD59, CDADC1, CDC14B, CDC25A, CDC42BPA, CDC6, CDCA3, CDCA4, CDK1, CDK6, CDNF, CENPL, CENPN, CEP55, CERT1, CHD9, CHEK1, CHL1, CHRDL1, CHST3, CIAPIN1, CKAP5, CKS2, CLIP4, CLN8, CNKSR3, CNOT3, CNTNAP3, COPA, COPS5, CPE, CREB3L2, CREB5, CRIM1, CRK, CRY2, CRYBG3, CSDE1, CSGALNACT1, CSNK2A1, CSRNP3, CTDSPL, CUBN, CWC25, CXCL2, CYB5D2, CYP2U1, CYP39A1, CYYR1, DCP1A, DCTN5, DDX19A, DDX3X, DDX6, DERL1, DIABLO, DKK3, DLX4, DMD, DMRT2, DNA2, DNAH9, DNAJC27, DNAJC9, DNMT1, DOCK1, DOCK11, DPF3, DPYSL2, DSN1, DST, DTYMK, DUSP1, DUSP19, DUSP6, DVL3, DYNLT1, E2F1, E2F2, E2F5, EBNA1BP2, ECHDC1, EFNB2, EGFR, EGR1, EIF2AK1, EIF4A3, ELOC, EMCN, EMX1, EN2, ENTPD7, EPHA4, EPHA7, ERG, ERGIC1, ESPL1, ETNK2, EXTL3, EZH1, EZH2, EZR, F11R, FAHD1, FAM110B, FAM13A, FAM162A, FAM171A1, FAM43A, FANCI, FAT2, FBXL3, FBXO31, FBXW7, FGD4, FGF2, FGFR1, FIGN, FKBP10, FLT1, FN3K, FNBP4, FOXC1, FOXN2, FOXO1, FOXRED2, FYRD1, FZD7, FZD9, GABARAPL1, GDF5, GFOD1, GFRA1, GK, GLG1, GLO1, GLOD4, GNAL, GNG12, GNG13, GNG5, GPCPD1, GRINA, GSK3A, GSR, GSTM5, GTF3C1, GULP1, H2AC18, H2AZ1, H2BC12, H2BC17, H2BC26, H2BC5, H3C12, H6PD, HACD4, HASPIN, HCFC2, HDAC4, HDGF, HEY2, HIF3A, HJURP, HLA-A, HLA-E, HM13, HMGA1, HMGB2, HMGCLL1, HMGN1, HMGN2, HNRNPA2B1, HNRNPF, HNRNPU, HOOK3, HOXA10, HOXA2, HOXA3, HOXA5, HOXA7, HOXA9, HOXB3, HPS5, HS6ST3, HTATIP2, HYCC1, IBSP, ID4, IGF2, IGF2BP2, IGSF1, IGSF10, INHBA, INMT, INTS7, IPO9, IQCE, IRS1, ITGA9, ITGB3, ITIH5, ITM2A, ITM2B, ITPRID2, ITPRIPL1, JAZF1, JMJD1C, JUN, KANK1, KATNAL1, KCNB1, KCND3, KCNK1, KCTD5, KDELR1, KIAA1614, KIF11, KIF1B, KIF21A, KIF23, KLF10, KLF4, KLHL12, KLHL21, KNTC1, KPNA2, KPNA5, KREMEN1, KY, LCA5, LDHB, LHFPL6, LIFR, LIMD2, LIX1L, LMAN2, LMNB1, LMNB2, LMOD1, LOXL4, LRIG3, LRP6, LRRC2, LRRC59, LRTOMT, LSG1, MACROH2A1, MAD2L1, MAF, MAFG, MAP1LC3B, MAP2, MAP2K4, MAP2K6, MAPK4, MAPRE2, MAZ, MBNL1, MCFD2, ME3, MEF2C, MEIS1, MELK, MEOX2, MET, METTL1, MMP1, MMP13, MMP14, MOCS3, MORF4L2, MPL, MPPED2, MRAP2, MRPL3, MRPL9, MRPS14, MRPS21, MRTFB, MSL3, MTA3, MTHFD2, MTMR10, MTMR3, MTUS1, MYH11, MYOC, MYOCD, NAA20, NCAPG2, NCOA6, NDE1, NDEL1, NDRG2, NECAB1, NECTIN3, NEDD9, NFAT5, NFIA, NFIB, NFIX, NFKB1, NLGN4X, NMNAT2, NOP2, NR2F6, NR3C1, NR3C2, NRN1, NSD2, NSF, NTF3, NTRK2, NUAK2, NUDT1, NUDT7, NUP93, NVL, ODC1, OLR1, ONECUT2, ORAI2, OSR1, OTUB1, OXCT1, PACSIN1, PAFAH1B1, PAICS, PAK4, PALM2AKAP2, PAMR1, PAQR4, PARP1, PAX6, PCNA, PDE5A, PDGFD, PDGFRA, PDP2, PDZD8, PEAR1, PELI1, PELI2, PER1, PEX11B, PGK1, PGPEP1, PHACTR2, PHKG1, PHKG2, PHYHIP, PIGX, PIK3C2B, PIK3R1, PITPNM3, PKD2, PKIA, PKP1, PLA2G4A, PLAG1, PLAGL1, PLCG2, PLCXD3, PLD1, PLEKHA2, PLEKHH2, PLEKHM3, PLK1, PLP1, PLPP3, PLPP4, PLSCR4, PM20D2, PMAIP1, PNRC1, POC1A, PODXL, POFUT3, POGK, POLR3K, POP1, POP7, POPDC1, POU6F1, PPARA, PPP1R11, PPP3CA, PRDM2, PRDX1, PRIM2, PRKCE, PRNP, PROS1, PRPF8, PSAT1, PSMA5, PSMB2, PSMB5, PSMD11, PTGFR, PTK2, PTMA, PTX3, QKI, RAB11FIP2, RAB31, RAB40C, RABIF, RACGAP1, RAD51, RAD51C, RALBP1, RALGAPA2, RAPGEF2, RARS1, RASSF9, RBM17, RBM34, RBMS2, RBMS3, RCBTB2, RDX, RECK, RELN, RFC2, RGMA, RGS6, RHOU, RIGI, RND3, RNF145, RNF150, RNF187, RNPS1, ROCK2, RPL39L, RPS6KA3, RRAGD, RRM2, RTKN2, RUNDC3B, RUNX1T1, S100B, S1PR1, SAMD5, SAP30, SATB1, SBDS, SCAMP3, SCMH1, SCN2B, SCN3A, SCN3B, SEC14L1, SEMA5A, SEMA6A, SEMA6D, SEPHS2, SEPTIN10, SESN3, SF3B4, SFRP1, SFXN1, SGPL1, SH3BGRL2, SH3BP5, SH3D19, SH3GLB1, SH3TC2, SHMT1, SIRT1, SKI, SLAIN1, SLC12A7, SLC19A3, SLC1A1, SLC20A1, SLC25A22, SLC25A30, SLC35A2, SLC39A11, SLC9A6, SLCO3A1, SLFN5, SMAD3, SMAD4, SMARCA2, SMOC1, SMYD1, SNRPA1, SNRPD1, SNTB2, SOBP, SOCS5, SOD2, SORBS2, SOS2, SPARCL1, SPART, SPRY1, SPRY2, SPTBN1, SRPK1, SRPRB, SRXN1, SSBP2, SSPN, STAC, STAT5B, STAU1, STEAP4, STRBP, STUM, STX12, SUGT1, SULT1C4, SUN1, SYAP1, SYNE2, SYNJ2BP, SYNM, SYNPO2, SYT5, TAF5L, TAPBP, TBL2, TCEAL7, TCF12, TCF3, TCF4, TCF7L1, TCF7L2, TENT2, TERF2, TERF2IP, TFPI, TGFBR2, TGFBR3, THRA, THRB, THY1, TLE4, TLL1, TM9SF4, TMCO1, TMED5, TMEM100, TMEM147, TMEM170A, TMT1A, TMTC1, TNFRSF10D, TNXB, TOR1AIP1, TPPP, TPRG1, TPT1, TRAF6, TRIB2, TRIM2, TRO, TSHZ2, TSHZ3, TSLP, TTC21B, TTC28, TUFT1, TXNIP, TYMS, UBA1, UBE2C, UBE2E3, UBE2Q1, UBXN2A, UCP2, UFD1, UHRF1, USP22, USP44, USP53, UTP4, VCF1, VCL, VLDLR, VPS36, VSIR, WRN, WWC2, XPO7, YAP1, YWHAE, ZBTB16, ZBTB26, ZBTB38, ZBTB4, ZBTB7A, ZC3H12B, ZC4H2, ZCCHC24, ZDBF2, ZDHHC15, ZDHHC16, ZFYVE9, ZHX3, ZIK1, ZNF132, ZNF200, ZNF208, ZNF280B, ZNF367, ZNF385D, ZNF426, ZNF431, ZNF48, ZNF502, ZNF578, ZNF585B, ZNF608, ZNF660, ZNF667, ZNF677, ZNF746, ZNF747, ZSWIM7, ZWILCH, ZYG11B
